Paper: PMC9796061 (part 4 of 4)
Source: Rummagene, which extracts columns of genes from supplementary tables. Genes are given as human symbols even where the study used another organism, and not in the table's order.

Column: JLB-112-969-s005.xlsx-Supplemental_Table_3B-CLUSTER_6
Caption: up‐regulated DEGs in nonmyeloid clusters 7 and 9 compared with the other clusters. Table **S3**  Supplementary Table S3  Click here for additional data file
Genes (1384): AAK1, AASDH, ABCC4, ABL1, ABR, ABRACL, ABTB1, ACAP2, ACIN1, ACSF2, ACTB, ACTG1, ACTR3, ADA, ADAM28, ADAR, ADCY7, ADGRG1, ADM, ADRA2C, ADRB1, AFF4, AGTRAP, AHNAK, AIF1, AIM2, AIMP1, AKAP17A, AKAP8L, AKNA, AKR1A1, ALDH2, ALDH9A1, ALDOA, ALKBH7, ANAPC11, ANKRD13D, ANKRD17, ANKS1A, ANKZF1, ANXA1, ANXA2, ANXA4, ANXA5, ANXA7, AP1B1, AP1S2, AP2M1, AP2S1, AP3B1, AP3D1, APBB1IP, APOBEC3A, APOBEC3B, APOBEC3G, APOC1, APOE, APOL2, APRT, ARB2A, ARF5, ARGLU1, ARHGAP12, ARHGAP17, ARHGAP21, ARHGAP22, ARHGAP24, ARHGAP27, ARHGAP29, ARHGAP4, ARHGAP45, ARHGDIB, ARHGEF1, ARHGEF11, ARID5B, ARIH2, ARL15, ARMCX5, ARPC1B, ARPC2, ARPC3, ARPC5, ARRB1, ARRB2, ARRDC3, ARSD, ASAH1, ASCC1, ASXL1, ATF3, ATG12, ATG3, ATM, ATOX1, ATP10D, ATP2A2, ATP5F1A, ATP5F1C, ATP5F1D, ATP5F1E, ATP5IF1, ATP5MC1, ATP5MC2, ATP5MC3, ATP5ME, ATP5MF, ATP5MG, ATP5PD, ATP5PF, ATP5PO, ATP6AP2, ATP6V0C, ATP6V1B2, ATP6V1F, ATRAID, ATXN2, ATXN7L3B, AZIN2, AZU1, B2M, B3GLCT, BAG6, BAIAP2L2, BANP, BATF3, BAZ1A, BCL2A1, BCL2L2-PABPN1, BCLAF1, BCO2, BDP1, BHLHE40, BHLHE41, BIN1, BIRC3, BLOC1S1, BLTP2, BLVRB, BMPR2, BOD1L1, BPTF, BRD1, BRD2, BRD3, BRD4, BRD9, BRK1, BST2, BTF3, BTG2, C1QA, C1QB, C1QBP, C1QTNF3, C2, C2CD2L, C3, C3AR1, CABIN1, CACNA1A, CACYBP, CALHM6, CALM2, CAPG, CAPN1, CAPNS1, CAPRIN1, CAPZA2, CAPZB, CARD16, CASC3, CASP1, CASP12, CASP4, CAST, CAT, CATIP, CBX6, CC2D2B, CCDC186, CCDC50, CCDC66, CCL3L1, CCL4, CCL4L1, CCL5, CCND1, CCND3, CCNG2, CCNI, CCNL1, CCT3, CCT5, CCT8, CD14, CD163, CD276, CD4, CD44, CD46, CD47, CD48, CD52, CD55, CD59, CD68, CD72, CD74, CDC14B, CDC42BPB, CDK12, CDK13, CDK6, CDKN1C, CDKN2AIP, CEBPD, CELF1, CELF2, CELF4, CEP162, CEP295, CFAP97, CFD, CFP, CGGBP1, CHCHD10, CHD1, CHD2, CHD7, CHD9, CHKA, CHMP5, CHURC1, CIAO2A, CIAO2B, CIB1, CIMAP1B, CISD2, CISD3, CITED2, CITED4, CKB, CKLF, CKS2, CLCN5, CLCN7, CLEC2B, CLEC4A, CLEC7A, CLSTN1, CLSTN3, CLTA, CLTB, CMIP, CMKLR1, CMTM3, CNIH4, CNOT4, CNPPD1, CNPY2, CNTRL, COLGALT1, COMMD4, COMMD6, COMT, COPE, COPS9, CORO1B, COTL1, COX14, COX16, COX4I1, COX5A, COX5B, COX6B1, COX6C, COX7A2, COX7B, COX7C, COX8A, COXFA4, CPNE5, CPVL, CREB1, CREB3L2, CREBZF, CRIP1, CSF1R, CSGALNACT2, CSNK1E, CSNK1G3, CSNK2B, CSRNP1, CSTB, CTBP2, CTCF, CTDSP1, CTNNB1, CTSA, CTSB, CTSC, CTSL, CTSS, CTTNBP2, CTTNBP2NL, CUL1, CUX1, CWC25, CX3CR1, CXCL11, CXCL8, CYB5D2, CYBB, CYC1, CYFIP1, CYTIP, DAD1, DALRD3, DBI, DBP, DCAF5, DCAF8, DCTN3, DDOST, DDT, DDX21, DDX39B, DDX3X, DDX42, DENND3, DENND4A, DENND4B, DEPTOR, DHRS7, DHX58, DHX9, DIP2A, DIP2B, DNASE2, DNM3, DNMT3A, DNPEP, DNTTIP2, DOCK10, DOCK8, DOK1, DPYSL2, DR1, DRAP1, DRC8, DRC9, DSTN, DTNBP1, DUSP2, DUSP5, DUSP6, DYNLL1, DYNLT1, DYRK1A, DYRK2, ECHS1, EED, EEF1A1, EEF1B2, EEF1D, EEF1G, EGR2, EGR3, EHBP1L1, EHD1, EID1, EID2, EIF2AK4, EIF2S2, EIF3E, EIF3F, EIF3G, EIF3H, EIF3I, EIF3K, EIF3L, EIF4A3, EIF4B, EIF4G3, EIF6, ELMO1, ELOB, ELOC, EMC7, EMILIN1, EML4, EMP3, ENO1, ENPEP, ENY2, EP300, EPB41, EPB41L2, EPC1, EPN2, EPS15L1, EPSTI1, EREG, ERF, ERGIC3, ERH, ERICH1, ERP29, ETFB, ETV5, EVI2A, EVL, EWSR1, EZR, F13A1, FABP5, FAM107B, FAM111A, FAM120A, FAM133B, FAM13A, FAM149A, FAM53B, FAM53C, FAM76B, FCER1G, FCGR2A, FCGR2B, FCHSD2, FCN1, FDX1, FGD3, FGD4, FGFR1, FGL2, FGR, FHOD1, FIS1, FLI1, FLNA, FMN1, FMNL3, FN1, FNBP1L, FNBP4, FNDC3A, FOS, FOSB, FOSL2, FOXJ2, FOXJ3, FOXN3, FRMD4A, FTH1, FTL, FUCA1, FUOM, FUS, FXYD5, G0S2, G3BP2, GAB3, GAPDH, GAPVD1, GAS7, GATAD2B, GDI1, GHITM, GIMAP1, GIMAP4, GIMAP6, GLA, GLIPR2, GLRX, GMFG, GMPR2, GNA13, GNAQ, GNG10, GNG7, GNPTAB, GOLGB1, GON4L, GPANK1, GPI, GPR183, GPR65, GPX1, GRIK5, GRK2, GSAP, GSDMD, GSK3B, GSTK1, GSTP1, GTF2H5, GTF2I, GUK1, HAMP, HAVCR2, HBEGF, HCLS1, HCST, HERC4, HERC5, HES1, HES4, HES6, HEXB, HEXIM1, HINT1, HK2, HK3, HLA-A, HLA-DMA, HLA-DMB, HLA-DPA1, HLA-DPB1, HLA-DQA1, HLA-DQB1, HLA-DRA, HLA-DRB1, HLA-DRB5, HLA-E, HMG20A, HMGN2, HNRNPA0, HNRNPH1, HNRNPL, HNRNPUL1, HPCAL1, HSBP1, HSF1, HSP90AA1, HSPA8, HSPB1, HSPBAP1, HSPD1, HSPE1, HTRA1, HVCN1, HYPK, ICAM3, ID1, IDH1, IDO1, IER2, IER5, IER5L, IFI27, IFI27L2, IFI30, IFI35, IFI44, IFI6, IFIT1, IFIT2, IFIT3, IFNAR2, IFT54, IGBP1, IKBKB, IKZF1, IL10RB, IL13RA1, IL16, IL1B, IL6R, INKA1, INPP5D, INPPL1, INSIG1, INTS6, IP6K1, IPCEF1, IPO9, IQGAP1, IRF1, IRF2BP2, IRF5, IRF7, IRF9, ISG15, ISG20, ITGA4, ITGAL, ITGAM, ITGAV, ITGAX, ITGB1, ITGB2, ITGB5, ITM2B, ITPR2, IVNS1ABP, JDP2, JMJD1C, JTB, JUN, JUNB, JUND, KANSL2, KCNMB1, KCNQ3, KCTD12, KDM2B, KDM6B, KLC1, KLF2, KLF3, KLF6, KLHL24, KLHL5, KMT2A, KMT2E, KMT5B, KPNA4, KRT10, KYNU, LACTB, LACTB2, LAGE3, LAIR1, LAMP1, LAMP3, LAMTOR1, LAMTOR2, LAP3, LARP1, LARP1B, LAT2, LCOR, LCP1, LDHA, LDLRAD4, LENG9, LFNG, LGALS3, LGALS3BP, LGALS9, LHFPL2, LILRB1, LILRB3, LIPA, LMBRD1, LOXL3, LPAR6, LPIN2, LRCH1, LRP11, LRPAP1, LRRC25, LRRFIP1, LRRK1, LRRK2, LSM10, LSM2, LSM6, LSM7, LSP1, LST1, LTA4H, LTC4S, LUC7L, LY86, LYN, LYZ, MAEA, MAF, MAFA, MAFB, MAFG, MAML2, MAN1A1, MANBA, MAP2K2, MAP3K2, MAP3K8, MAP4K4, MARCKS, MARCKSL1, MARK2, MAT2A, MAZ, MBNL1, MBOAT7, MBTPS1, MCF2L, MCL1, MCUB, MDH2, MDM4, ME2, MECP2, MED12L, MEF2A, MEF2C, MEPCE, MERTK, METRNL, MFSD11, MGAT5, MGST3, MIDN, MIF, MINK1, MKKS, MLLT10, MLLT6, MLXIP, MLXIPL, MNDA, MPEG1, MPHOSPH8, MRC2, MRFAP1, MS4A4A, MS4A6A, MSN, MT1E, MT1M, MT1X, MT2A, MTCL2, MTF2, MTIF3, MTPN, MTREX, MTUS1, MVP, MX1, MX2, MYADM, MYC, MYCBP2, MYH9, MYL12A, MYL12B, MYL6, MYO1G, MZT2B, N4BP2L1, NAA38, NACA, NAGK, NAPA, NAV3, NCBP2, NCF1, NCK2, NCKAP1L, NCKAP5, NDUFA11, NDUFA12, NDUFA13, NDUFA3, NDUFA6, NDUFA7, NDUFAF1, NDUFAF8, NDUFB1, NDUFB10, NDUFB11, NDUFB2, NDUFB4, NDUFB5, NDUFB6, NDUFB7, NDUFB8, NDUFB9, NDUFC1, NDUFC2, NDUFS3, NDUFS6, NDUFS7, NDUFS8, NDUFV3, NEDD8, NEDD9, NFATC2, NFIA, NFIC, NFIL3, NFKBID, NFKBIZ, NHP2, NIN, NIPBL, NME2, NME3, NMI, NOC3L, NOP10, NPC2, NPTN, NR3C1, NR4A2, NRARP, NRP2, NSA2, NSD1, NSD3, NT5C, NUB1, NUCB1, NUDC, NUFIP2, NUMA1, NUMB, OAZ1, ODC1, OGA, OGFRL1, OLR1, OSTC, OSTF1, OXR1, P2RY12, P2RY13, PABPC4, PACSIN2, PAIP2, PALD1, PASK, PATL1, PAXBP1, PBX2, PCBD1, PCED1B, PCF11, PCM1, PDCD10, PDCD5, PDCD6, PDCD6IP, PDCD7, PDE3B, PDE4A, PDE4B, PDGFB, PDIA6, PECAM1, PELI1, PER1, PER3, PFDN5, PFKFB3, PFN1, PGAM4, PGK1, PGLS, PGP, PHC2, PHC3, PHF1, PHF6, PHIP, PHKG1, PHKG2, PHPT1, PHTF1, PI4K2A, PICALM, PIGL, PIK3R1, PILRA, PIM3, PKM, PKN2, PLA2R1, PLAAT3, PLAAT4, PLAC8, PLAUR, PLBD1, PLCB2, PLCG2, PLD1, PLEC, PLEKHA1, PLEKHG1, PLEKHH2, PLEKHM2, PLIN2, PLXDC2, PMAIP1, PMEPA1, PNMA1, PNRC2, POGZ, POLB, POLD4, POLR1D, POLR2J, POLR2L, POMP, POU2F2, PPARD, PPDPF, PPM1M, PPP1CA, PPP1CB, PPP1R10, PPP1R35, PPP1R3E, PPP3CA, PPP3R1, PPP6R3, PRAG1, PRDX1, PRDX5, PRDX6, PRELID1, PREX1, PRKCB, PRPF38B, PRPF8, PSAP, PSMA2, PSMA3, PSMA4, PSMA5, PSMA6, PSMA7, PSMB1, PSMB10, PSMB2, PSMB3, PSMB5, PSMB6, PSMB7, PSMB8, PSMB9, PSMD4, PSMD7, PSMD8, PSME1, PSME2, PSPC1, PTGDR2, PTGER4, PTGES3, PTGS1, PTOV1, PTP4A1, PTP4A2, PTPN12, PTPN18, PTPN2, PTPRA, PTPRE, PTX3, PUM1, PURB, PXDC1, PYCARD, QKI, QSOX1, RAB11FIP5, RAB31, RAB32, RAB34, RAB3IL1, RAB5C, RAC2, RACK1, RAP1B, RAPGEF1, RARRES2, RASA3, RASGEF1B, RASGEF1C, RASL10A, RBBP6, RBM26, RBM33, RBM47, RBM5, RBPJ, RBX1, RCC2, RELT, REPIN1, RERE, RETN, RFK, RGCC, RGS10, RGS14, RGS18, RGS2, RGS3, RHEB, RHOA, RHOB, RHOT2, RICTOR, RILPL2, RIN2, RING1, RIPK2, RIPOR2, RND3, RNF13, RNF149, RNF213, RNF216, RNF4, RNMT, ROMO1, RPN1, RPN2, RPS6KA1, RPS6KA4, RPS6KA5, RRAS, RRBP1, RRP1, RSBN1, RSBN1L, RSF1, RSL24D1, RSRP1, RTCB, RTL5, RTRAF, RTTN, RUBCNL, RUNX2, S100A10, S100A11, S100A4, S100A6, S100A8, S100A9, S100P, SAFB, SALL1, SAMD4A, SAMD9L, SAP30BP, SAT1, SBNO1, SCAPER, SCARB1, SCARB2, SCML4, SCN1B, SCPEP1, SDCBP, SDHA, SEC11A, SEC11C, SEC61B, SEC61G, SECISBP2, SECTM1, SEL1L, SELENOF, SELENOP, SELENOS, SELENOT, SELENOW, SELPLG, SEM1, SERBP1, SERF2, SERP1, SERPINB1, SERPINE1, SERPING1, SESN3, SETD2, SETD5, SF1, SF3B6, SFMBT2, SFSWAP, SGPL1, SH2B3, SH3BGRL, SH3BGRL3, SH3BP1, SH3BP5, SH3KBP1, SHISA5, SHTN1, SIGLEC11, SIGLEC14, SIGLEC6, SINHCAF, SIPA1L2, SIRPA, SIRT2, SKP1, SLC11A1, SLC16A3, SLC1A3, SLC25A28, SLC25A29, SLC25A3, SLC25A4, SLC2A5, SLC38A10, SLC38A2, SLC39A1, SLC39A10, SLC43A2, SLC49A4, SLC4A7, SLC6A6, SLC7A8, SLC8A1, SLC9A9, SLCO2B1, SLIRP, SMAD7, SMC5, SMCHD1, SMDT1, SMG1, SMIM7, SNF8, SNRNP70, SNRPB, SNRPD2, SNRPD3, SNRPE, SNRPG, SNU13, SNX10, SNX2, SNX29, SNX3, SNX5, SOBP, SOCS6, SOD2, SORL1, SOS2, SOX4, SP100, SP3, SPATA13, SPATS2L, SPCS1, SPCS2, SPEN, SPG7, SPI1, SPIDR, SPN, SPNS2, SPNS3, SPP1, SPRY2, SPSB3, SPTAN1, SQLE, SQSTM1, SRGAP2, SRGN, SRI, SRP14, SRP9, SRSF1, SRSF11, SRSF7, SSBP2, SSBP3, SSBP4, SSH1, SSH2, SSR2, ST6GALNAC3, STAB1, STAC3, STAMBPL1, STAT1, STK11, STK4, STRN4, STX11, STX16, STX7, SUCLG1, SUDS3, SUMO2, SUSD6, SVBP, SYNRG, SYP, TAF11, TAF1D, TAGAP, TAGLN2, TAL1, TALDO1, TANC1, TAOK1, TAP1, TARDBP, TBC1D12, TBC1D22A, TBC1D4, TBC1D5, TBL1XR1, TBX10, TCF25, TCF4, TCF7L2, TEP1, TEX14, TFB1M, TFEB, TFEC, TGFBR1, THAP9, THUMPD1, TIAM1, TIMP1, TIPARP, TIPE3, TKT, TLCD2, TLE3, TLN2, TLR2, TLR9, TMBIM4, TMED2, TMEM107, TMEM131, TMEM14B, TMEM14C, TMEM158, TMEM167A, TMEM230, TMEM243, TMEM258, TMEM273, TMEM59, TMEM86A, TMEM94, TMEM9B, TMOD3, TMSB10, TNF, TNFAIP2, TNFAIP3, TNFRSF21, TNFSF13, TNFSF13B, TNRC18, TNRC6A, TNRC6B, TOMM5, TOMM6, TOP1, TOP1MT, TP53I13, TPCN1, TPI1, TPM2, TPM3, TPP2, TPT1, TRA2A, TRA2B, TRAPPC10, TRAPPC5, TRIM24, TRIM8, TRIP11, TRMT10B, TRMT10C, TRPM2, TRPS1, TSC22D3, TSEN54, TSPAN14, TSPO, TSPYL1, TSPYL2, TSPYL4, TTC14, TUBB2B, TXN, TXNL1, U2AF2, U2SURP, UBA6, UBE2H, UBE2I, UBE2L6, UBL3, UBL5, UBTF, UBXN2A, UCP2, UFC1, UHRF2, ULK2, UPK3A, UQCRC1, UQCRFS1, UQCRH, UQCRQ, USF2, USP15, USP22, USP24, USP46, USP51, USP9X, UVRAG, UXS1, VAMP2, VAMP5, VASH1, VAV3, VCAN, VDAC2, VEZF1, VGLL4, VIM, VMO1, VMP1, VPS13C, VPS29, VPS39, VSIG4, VTI1A, VWF, WAPL, WASF2, WASHC3, WBP1L, WDFY2, WDR1, WDR74, WDR81, WDR83OS, WFS1, WHAMM, WIPI2, WNK1, YBX1, YIPF5, YPEL2, YPEL5, YTHDC1, YWHAB, ZBED6, ZBTB4, ZC3H11A, ZC3H4, ZCCHC3, ZCCHC7, ZFHX3, ZFP36L1, ZFP36L2, ZMAT1, ZMYM5, ZMYND11, ZMYND8, ZNF148, ZNF236, ZNF292, ZNF614, ZNF638, ZNF644, ZNF652, ZNF706, ZNF710, ZNF800, ZNF830, ZNFX1, ZNHIT1, ZNHIT6, ZRANB2, ZSWIM6, ZSWIM7, ZSWIM8

Column: JLB-112-969-s005.xlsx-Supplemental_Table_3B-CLUSTER_8
Caption: up‐regulated DEGs in nonmyeloid clusters 7 and 9 compared with the other clusters. Table **S3**  Supplementary Table S3  Click here for additional data file
Genes (1201): A4GALT, ABCC4, ABCE1, ABHD12, ABL1, ABR, ABRACL, ACAA1, ACIN1, ACTG1, ACTR3, ADA, ADAM28, ADAMDEC1, ADAP2, ADGRE5, ADGRG1, ADM, ADORA3, ADRB1, AFF1, AFF4, AGTRAP, AHNAK, AIF1, AKAP17A, AKAP8L, AKAP9, AKR1B1, ALDH1A1, ALDH2, ALDOA, ALOX5AP, AMD1, ANAPC13, ANKRD10, ANKRD11, ANKRD12, ANXA1, ANXA11, ANXA2, ANXA5, ANXA7, AP1B1, AP2S1, APAF1, APBB1IP, APEX1, APOBEC3A, APOBEC3B, APOBEC3G, APOC1, APOE, APOL2, APOL6, APP, AREG, ARF1, ARF5, ARGLU1, ARHGAP12, ARHGAP21, ARHGAP22, ARHGAP29, ARHGAP30, ARHGAP45, ARHGDIA, ARHGDIB, ARID1A, ARID4A, ARID5B, ARL4C, ARL6IP5, ARPC1B, ARPC3, ARPC5, ARRDC3, ATF3, ATF7IP, ATG12, ATG3, ATM, ATP13A3, ATP1B3, ATP5F1E, ATP5MG, ATP5PD, ATP5PF, ATP6V0A1, ATP6V0C, ATP6V0D1, ATP6V1E1, AXL, AZU1, B2M, BAIAP2, BAK1, BASP1, BCL2A1, BCL2L2-PABPN1, BCLAF1, BDP1, BHLHE40, BHLHE41, BID, BIN1, BIRC3, BLNK, BLOC1S1, BLOC1S6, BMP2K, BOD1L1, BRD9, BRI3, BSG, BTG2, BZW2, C1QA, C1QB, C1QC, C1QTNF3, C2, C3, C5AR1, CALHM6, CALM3, CAMK2D, CAMP, CAMTA1, CAP1, CAPG, CAPN1, CAPN2, CAPNS1, CAPZB, CARD16, CASP1, CASP12, CASP4, CAST, CAT, CCDC50, CCDC69, CCL3, CCL3L1, CCL4, CCL4L1, CCL5, CCM2, CCND1, CCND3, CCNG1, CCNG2, CCNH, CCNL1, CCR1, CD14, CD276, CD300H, CD302, CD4, CD44, CD47, CD48, CD52, CD55, CD59, CD68, CD81, CD83, CD84, CD93, CDC26, CDK12, CDK2AP1, CDKN1A, CDKN1C, CDKN2D, CEACAM3, CEBPA, CEBPD, CEBPZ, CELF1, CEP350, CFD, CFL1, CFP, CHD1, CHD2, CHD4, CHD6, CHD7, CHD9, CHKA, CHMP2A, CHMP4A, CHMP4B, CHMP5, CHST11, CIB1, CIMAP1B, CIRSR, CITED2, CKB, CKS1B, CLCN7, CLEC2B, CLEC4A, CLK1, CLPTM1L, CLSTN1, CLTB, CLTC, CMTM3, CNIH4, CNOT4, COMMD3, COMMD4, COMT, COPE, COPRS, CORO1A, CORO1B, COTL1, COX17, COX5A, COX5B, COX6B1, COX7A2L, COX7B, COX8A, CPPED1, CPVL, CRIP1, CSF1R, CST3, CSTA, CSTB, CTNNB1, CTNND1, CTSA, CTSH, CTSL, CTSS, CTTNBP2, CUTA, CX3CR1, CXCL11, CXCL8, CYB5D2, CYBB, CYP27A1, CYSTM1, CYTIP, D2HGDH, DAB2, DBI, DCTN3, DDAH2, DDIT3, DDT, DDX18, DDX39B, DDX3X, DDX6, DEDD2, DEPTOR, DES, DHRS7, DHX36, DHX9, DIAPH1, DIAPH2, DMXL2, DNAJA1, DNAJB1, DNAJB4, DNASE1L1, DNMT1, DNPEP, DNTTIP2, DOCK10, DOCK4, DOK1, DOK2, DR1, DRAM2, DRAP1, DRC9, DST, DSTN, DTX3L, DUSP5, DUT, DYNLT1, ECH1, ECHDC1, EFHD2, EGR1, EGR2, EGR3, EHD1, EID1, EIF1B, EIF3F, EIF3G, EIF3H, EIF4EBP1, ELMO1, ELOB, ELOC, ELOVL5, EMB, EMILIN1, EMILIN2, EMP3, ENY2, EP300, EPB41, EPB41L2, EPS15, EREG, ERGIC2, ERH, ERICH1, ERLEC1, ERO1A, ERO1B, ESCO1, ESF1, EVI2B, EVL, EZR, FABP5, FAM107B, FAM110A, FAM13A, FAM149A, FAM53C, FAM89A, FAM89B, FCER1G, FCGR1A, FCGR2A, FCGR2B, FCHO2, FCHSD2, FCN1, FERMT3, FEZ2, FGD3, FGD4, FGFR1, FGR, FHOD1, FKBP2, FLII, FLNA, FLOT1, FMNL3, FN1, FOLR2, FOS, FOSL2, FOXN3, FRMD4A, FRMD4B, FSCN1, FTL, FUOM, FXYD5, FYB1, G0S2, G3BP1, G6PD, GAB2, GABARAP, GABARAPL2, GADD45B, GALNT1, GAPDH, GAS6, GATM, GDI2, GHITM, GLA, GLIPR2, GLRX, GLS, GLTP, GMFG, GNA13, GNB2, GNG10, GNG5, GNPTAB, GOLGA4, GON4L, GPAA1, GPBP1, GPR34, GPR65, GRK6, GSTP1, GTF2H5, GTF2I, GTF3C6, GUCY1A1, GUK1, HADHB, HAMP, HAVCR2, HBA1, HBEGF, HCK, HCLS1, HCST, HEBP1, HELZ, HERC5, HERPUD1, HES4, HES6, HEXIM1, HINT1, HK1, HK2, HK3, HLA-A, HLA-DPA1, HMGB1, HMGN2, HMGN3, HNRNPA0, HNRNPDL, HNRNPH1, HNRNPL, HNRNPU, HPCAL1, HSBP1, HSD17B10, HSP90AA1, HSP90AB1, HSP90B1, HSPA1A, HSPA5, HSPB1, HSPH1, HTRA1, HVCN1, HYPK, ICAM3, ID1, ID2, IDH1, IDH2, IDO1, IER2, IER3, IER5, IFI27, IFI27L2, IFI30, IFI35, IFI6, IFIT1, IFIT3, IFT54, IGF2R, IKBKB, IKZF1, IL10RB, IL13RA1, IL18, IL1B, IL1RN, IL6R, IL6ST, ILK, INKA1, INPP5D, INSIG1, INTS6, IQGAP1, IRF1, IRF7, IRF8, IRF9, ISCU, ISG15, ISG20, IST1, ITGA4, ITGAL, ITGAX, ITGB2, ITGB5, ITM2C, ITPR2, ITSN2, IVNS1ABP, JOSD2, JPT1, JTB, JUN, JUNB, KATNBL1, KCNMB1, KCTD12, KCTD5, KDM2A, KDM6B, KDM7A, KLF13, KMT2A, KMT2C, KMT2E, KRAS, KTN1, KXD1, KYNU, LACTB, LACTB2, LAIR1, LAMTOR2, LARP1B, LAT2, LCP1, LDHA, LENG1, LENG8, LFNG, LGALS3, LGALS3BP, LGALS9, LHFPL2, LILRA1, LILRA3, LILRA5, LILRB1, LILRB3, LIMS1, LMAN1, LMO4, LPAR5, LPAR6, LPCAT2, LPIN2, LRCH1, LRP11, LRRC25, LRRFIP1, LSM10, LSM7, LSP1, LST1, LTA4H, LTC4S, LY86, LY96, LYSMD2, LYVE1, LYZ, MACF1, MAF, MAFB, MAGED2, MAN1A1, MAN2B1, MAP1LC3B, MAP2K2, MAP3K8, MAP4K4, MAP7D1, MAPKAPK3, MARCKS, MARCKSL1, MAT2A, MBD2, MBNL1, MBOAT7, MCF2L, MCUB, MDH2, ME2, MED13L, MEF2A, MEF2C, MEGF9, MEPCE, MERTK, METRNL, METTL21A, METTL9, MGAT1, MGST3, MIF, MINK1, MKRN1, MLEC, MNDA, MPC2, MRC1, MRFAP1, MS4A4A, MS4A7, MSN, MSR1, MSRA, MSRB1, MTCH2, MTHFS, MTPN, MTUS1, MVP, MX1, MX2, MXD4, MYC, MYCBP2, MYL12A, MYL12B, MYL6, MYO1G, MYOF, N4BP2L1, N4BP2L2, NAA20, NACA, NAGK, NAMPT, NAP1L4, NAPA, NASP, NAV3, NCBP2, NCF1, NCK2, NDRG1, NDUFA11, NDUFA12, NDUFA2, NDUFA5, NDUFA6, NDUFA7, NDUFAF1, NDUFB11, NDUFB2, NDUFB5, NDUFB7, NDUFC2, NDUFS6, NDUFS7, NEDD8, NEK6, NEMF, NFE2L2, NFIC, NFIL3, NFKBIZ, NIN, NINJ2, NIPBL, NKTR, NME3, NMI, NOAZFP, NOCT, NOP10, NOTCH2, NQO2, NR1H2, NR2F6, NR3C1, NR4A1, NR4A2, NR4A3, NRIP1, NRP2, NSD1, NSD3, NSMCE3, NT5C, NT5C3A, NUAK2, NUCB1, NUCKS1, NUDT4, NUFIP2, NUMA1, NUPR1, NXF1, OAS1, OAS2, OASL, OAZ1, OGA, OGFRL1, OGT, OLFML3, OLR1, OSBPL11, OSBPL1A, OSBPL9, OSM, OTUD1, OTULINL, OXR1, P2RY12, P2RY13, P2RY6, P4HA1, PA2G4, PABPC4, PACSIN2, PAIP2, PALD1, PARVB, PARVG, PBRM1, PCBD1, PCED1B, PCF11, PCM1, PCMT1, PCYOX1, PDCD5, PDGFB, PDLIM2, PDSS1, PECAM1, PER1, PFKFB3, PFN1, PGAM4, PGD, PGK1, PGLS, PHC2, PHF14, PHF3, PHIP, PI4K2A, PICALM, PIEZO1, PIK3AP1, PIK3CD, PIK3R1, PILRA, PILRB, PIM3, PIN1, PJA2, PKM, PLA2G15, PLAAT2, PLAAT3, PLAAT4, PLAC8, PLAUR, PLBD1, PLCB2, PLD3, PLEC, PLEKHH2, PLEKHJ1, PLIN2, PLP2, PLSCR1, PLXDC2, PLXNC1, PMAIP1, PMEPA1, PMVK, PNISR, PNMA1, PNRC2, POLE4, POLR1D, POLR2F, POLR2J, POLR2L, POPDC3, PPDPF, PPIG, PPM1M, PPP1CA, PPP1CB, PPP1R10, PPP1R14B, PPP1R15B, PPT1, PRDM1, PRDX5, PRDX6, PRELID1, PREX1, PRMT1, PRNP, PRPF38B, PRR13, PSAP, PSMA2, PSMA4, PSMA5, PSMA6, PSMA7, PSMB1, PSMB10, PSMB2, PSMB3, PSMB4, PSMB6, PSMB7, PSMB8, PSMB9, PSMD4, PSMD8, PSMD9, PSME1, PSME2, PSTPIP1, PSTPIP2, PTAFR, PTEN, PTGDR2, PTGER4, PTGS1, PTGS2, PTMS, PTP4A2, PTPN18, PTPN2, PTPRA, PTX3, PURB, PXDC1, PYCARD, RAB10, RAB11FIP1, RAB14, RAB3IL1, RAB5C, RAC2, RACK1, RALB, RALY, RAMP1, RAP1B, RAPGEF1, RAPH1, RARA, RARRES2, RASA3, RASAL3, RASGRP2, RASL10A, RASSF5, RB1, RBBP6, RBM17, RBM39, RBM5, RBMX, RBX1, RCC2, RCSD1, RELT, RENBP, RERE, RETN, REX1BD, RGS1, RGS10, RHBDF2, RHEB, RHOA, RHOB, RILPL2, RIN2, RIPOR2, RNASE4, RNASE6, RNASET2, RND3, RNF144B, RNF149, RNF7, ROMO1, RPIA, RPS6KA4, RRAGA, RRAS, RSF1, RSRP1, RTRAF, RUBCNL, RXRA, S100A10, S100A11, S100A2, S100A4, S100A6, S100A8, S100A9, S100P, SAFB, SAFB2, SAMD9, SAMD9L, SAMHD1, SAP18, SAR1B, SAT2, SCML4, SCN1B, SDC3, SDCCAG8, SDF2L1, SDHB, SEC11C, SEC14L1, SEC61B, SEC61G, SECTM1, SEL1L, SELENOK, SELENOS, SELENOT, SELPLG, SEM1, SENP6, SERF2, SERP1, SERPINB1, SERPINF1, SERPING1, SESN3, SF3B6, SGPL1, SH2B2, SH2B3, SH3BGRL, SH3BGRL3, SH3BP5, SH3GL1, SH3GLB1, SH3KBP1, SHISA5, SHKBP1, SIGLEC11, SIGLEC14, SIGLEC6, SIGLEC9, SIK1, SIPA1, SIPA1L2, SIRPA, SIRPB2, SIRT2, SKIL, SLC11A1, SLC12A9, SLC15A2, SLC16A3, SLC1A3, SLC25A29, SLC25A4, SLC2A5, SLC2A6, SLC35H1, SLC38A2, SLC39A1, SLC39A10, SLC39A7, SLC46A1, SLC49A4, SLC4A7, SLC8A1, SLC9A9, SLCO2B1, SLTM, SMC5, SMPDL3A, SNF8, SNRNP25, SNRNP70, SNRPB, SNRPE, SNRPG, SNX1, SNX10, SNX29, SOCS6, SOD2, SON, SORL1, SORT1, SOX4, SP100, SPATS2L, SPEN, SPI1, SPN, SPNS2, SPNS3, SPP1, SPTAN1, SPTLC2, SPTSSA, SQLE, SQOR, SREK1, SRGAP2, SRI, SRP9, SRRM2, SRSF11, SRSF2, SRSF3, SRSF6, SRSF7, SRSF9, SSBP2, SSH1, SSH2, ST3GAL5, ST3GAL6, ST6GALNAC3, STAB1, STAC3, STAT1, STIP1, STK17A, STK24, STK4, STOM, STX11, STX7, STXBP2, SUB1, SUMF2, SUPT4H1, SUSD3, SVBP, SYPL1, TAF10, TAF1D, TAGAP, TAGLN2, TAL1, TALDO1, TAOK1, TAP1, TAP2, TAX1BP3, TBC1D10C, TBC1D12, TBC1D14, TBCC, TCF25, TCF4, TCF7L2, TCIRG1, TECR, TEX14, TEX264, TGFB1, TGFBI, TGFBR1, TGFBR2, TGS1, THAP9, THBD, THBS1, TIMD4, TIMM17A, TIMP1, TIPE3, TKT, TLE3, TLE4, TLN1, TLN2, TLR1, TLR4, TM9SF4, TMBIM1, TMEM109, TMEM167A, TMEM176A, TMEM176B, TMEM243, TMEM273, TMEM35B, TMEM50A, TMEM50B, TMEM86A, TMIGD3, TMOD3, TMSB10, TNF, TNFRSF21, TNFSF13B, TNIP1, TNIP2, TNNI2, TNRC18, TNRC6A, TNRC6B, TOMM22, TOMM6, TOP1MT, TP53I13, TPD52L2, TPI1, TPM3, TRA2A, TRA2B, TRAPPC4, TRAPPC5, TREM1, TREM2, TREML1, TREX1, TRIB1, TRIM22, TRIM38, TRIM44, TRIM5, TRIR, TRPS1, TSC22D1, TSC22D2, TSPAN14, TSPAN3, TSPAN4, TSPO, TSPYL2, TUBA1A, TUBB, TUBB2B, TUBB4B, TUT4, TUT7, TXN, TXNIP, TXNL4A, UBAC2, UBE2D1, UBE2L6, UBE2R2, UBL5, UNC119, UPF2, UPF3A, UPK3A, UQCRC1, UQCRH, USF2, USP15, USP34, USP8, VAMP5, VASP, VAV3, VCAN, VEGFA, VEGFB, VIM, VMO1, VMP1, VPS13C, VSIG4, WAPL, WAS, WBP2, WDR1, WDR83OS, WFS1, WHAMM, XBP1, XPO1, YBX1, YIPF5, YTHDC1, YTHDC2, YTHDF2, YWHAH, YWHAQ, ZFHX3, ZFP36L1, ZFP36L2, ZNF236, ZNF703, ZNF706, ZNHIT1, ZNHIT6, ZRANB2, ZSWIM6, ZYX

Column: JLB-112-969-s005.xlsx-Supplemental_Table_3B-CLUSTER_10
Caption: up‐regulated DEGs in nonmyeloid clusters 7 and 9 compared with the other clusters. Table **S3**  Supplementary Table S3  Click here for additional data file
Genes (639): ABHD17A, ACAP2, ACSL4, ACTB, ADA, ADCY7, ADGRE5, ADM, AGTRAP, AHI1, AHNAK, AIF1, AKAP17A, AKNA, ALDH2, ANAPC11, ANKRD13D, ANKRD22, ANXA2, AOAH, AP1S2, APBB1IP, APLP2, APOBEC3A, APOBEC3B, APOBEC3H, APOC1, APOC2, APOC4, APOE, APOL2, APOL4, APOL6, ARAP1, ARHGAP15, ARHGAP21, ARHGAP22, ARHGAP29, ARHGAP4, ARHGAP45, ARHGEF1, ARID5B, ARL4C, ARL8B, ARRB1, ARRB2, ASTN2, ATF3, ATF5, ATF7IP, ATOX1, ATP5IF1, ATP5MC2, ATP5ME, ATP6V0A1, ATP6V1F, AXL, AZU1, B2M, BANP, BASP1, BATF3, BID, BIN1, BLOC1S2, BOLA2B, BST2, BTG2, BTK, C1QA, C1QB, C1QC, C1QTNF3, C2, C3AR1, C5AR1, CALHM6, CAMK2D, CAPG, CAPZA2, CAPZB, CASP4, CASP5, CAT, CCDC85B, CCL17, CCL3, CCL3L1, CCL4L1, CCL5, CCM2, CCNI, CCNL1, CCT5, CD163, CD300LG, CD37, CD4, CD40, CD46, CD59, CD63, CD69, CD81, CD84, CDC123, CDKN1A, CDKN1C, CEBPA, CEBPD, CERK, CFD, CFLAR, CFP, CHCHD1, CHCHD10, CHD2, CHD9, CHORDC1, CHRNA1, CHST11, CISD2, CKB, CLEC12A, CLEC4A, CLEC5A, CLEC7A, CLK1, CNBP, COMMD9, COPS9, CORO1A, COX16, COX20, COX5A, COX6C, COX7C, CPVL, CSF1, CSF1R, CSK, CSNK2A1, CST3, CTBP2, CTSB, CTSC, CTSS, CUL1, CUTA, CX3CR1, CXCL11, CXCL8, CYFIP1, DAB2, DBI, DDIT4, DDT, DDX3Y, DDX60, DENND4B, DEPTOR, DHX58, DIAPH2, DNAJA1, DOCK2, DOCK8, DOK1, DPM3, DRC9, DTX3L, DUSP1, DUSP10, DUSP6, DYNLT1, EHBP1L1, EIF2AK2, EIF2S2, EIF4A2, ELMO1, EMP3, EPC1, EPSTI1, ERCC1, EREG, ERO1B, ESRRA, ETHE1, EVA1B, EZR, FABP5, FCGR2A, FCHO2, FCHSD2, FCN1, FGD3, FGR, FKBP11, FKBP5, FLNA, FMC1, FMNL2, FN1, FOLR2, FOS, FOSB, G0S2, GABARAPL2, GADD45B, GATM, GBP3, GIMAP4, GIMAP5, GIMAP6, GLDN, GLRX, GMFG, GNB2, GNG10, GNLY, GPAA1, GPCPD1, GPR84, GPX1, GRK2, GYPC, GZMB, HAMP, HBEGF, HBP1, HCK, HCST, HERC1, HERC5, HES1, HES4, HES6, HEXIM1, HHEX, HINT1, HLA-A, HLA-DMB, HLA-DPA1, HLA-DPB1, HLA-DQA1, HLA-E, HMOX1, HNRNPA0, HNRNPH1, HRH2, HSPA1A, HSPE1, ICAM3, ID1, IDO1, IER2, IER3, IER5L, IFI27, IFI44, IFI44L, IFI6, IFIT1, IFIT2, IFIT3, IFNAR2, IFNGR1, IGFLR1, IKZF1, IL15RA, IL1B, IL1RN, INPP5D, INSIG1, INTS6, ISG15, ITGA4, ITGAL, ITGAM, ITGAX, ITGB2, ITGB5, ITM2C, ITSN2, IVNS1ABP, JARID2, JUN, JUNB, JUND, KDM6B, KDM7A, KLF13, KLF2, KLF4, KRAS, LAGE3, LAIR1, LAP3, LAPTM4A, LAT2, LBR, LENG1, LFNG, LIMD2, LIMK1, LIPA, LITAF, LRP1, LRP11, LRRC25, LSP1, LTA4H, LTC4S, LY75, LY86, LYVE1, LYZ, MAF, MAGED2, MAGT1, MAN2B1, MAP3K1, MAP3K11, MAP4K4, MBD2, MCF2L, MCUB, MEF2A, MEPCE, MERTK, MFSD1, MIA2, MIDN, MORC3, MPC2, MPP1, MRC1, MS4A4A, MS4A6A, MSR1, MTHFD2L, MTLN, MTSS1, MTUS1, MVB12A, MX1, MX2, MYCBP2, MYO1G, NAA38, NABP1, NCF1, NCKAP1L, NDUFA3, NDUFAF8, NDUFB2, NDUFB4, NDUFV3, NECAP1, NEDD9, NHP2, NINJ1, NINJ2, NME1, NME2, NMI, NR3C1, NR4A1, NRROS, NUMA1, NUPR1, OAS2, OASL, OGFRL1, OLR1, OSBPL11, OSBPL1A, OTULINL, P2RX4, P2RY12, P2RY6, PADI2, PAK3, PALD1, PAM16, PANX1, PARP14, PARP9, PCBD1, PCOLCE2, PDE4B, PDPN, PECAM1, PELI1, PER1, PFKFB3, PFN1, PICALM, PIH1D1, PIK3R1, PILRA, PKM, PKN1, PLA2G4C, PLAAT3, PLAAT4, PLAC8, PLAUR, PLBD1, PLCB2, PLD4, PLEC, PLEKHH2, PLSCR1, PLXNB2, PMEPA1, PMP22, PNPLA6, PNRC1, PPA1, PPP1CA, PPP1CB, PPP1CC, PPP1R10, PPP1R14B, PRCP, PRDM1, PRDX1, PRDX5, PRDX6, PREX1, PRNP, PRXL2A, PSAP, PSMB8, PSMB9, PSMD14, PSME2, PTAFR, PTGDR2, PTGER4, PTGS1, PTGS2, PTMS, PTPN1, PTPN6, PTTG1IP, PTX3, PXDC1, QKI, RAB20, RAB24, RAC2, RAMP1, RAP1B, RAPGEF2, RARRES1, RARRES2, RASL10A, RASSF4, RASSF5, RCSD1, RELT, RETN, RGS18, RGS19, RGS2, RHEX, RHOB, RHOC, RIGI, RILPL2, RIN2, RIPOR2, RND3, RNF145, RNF149, RPS6KA1, RRAS, RSRP1, S100A10, S100A4, S100A6, S100A8, S100A9, S100P, SAFB2, SAMD4A, SAMD9L, SARAF, SAT1, SCIMP, SCIN, SCML4, SCPEP1, SDC2, SDCBP, SEC14L1, SECTM1, SELENOP, SELENOW, SELPLG, SERPINB9, SERPINF1, SERPING1, SERTAD1, SFPQ, SH2B2, SH3BGRL, SH3BP5, SHISA5, SHOC2, SHTN1, SIGLEC1, SIGLEC11, SIK1, SIPA1, SLC11A1, SLC16A8, SLC25A29, SLC25A4, SLC2A3, SLC4A7, SLC75A1, SLC9A9, SLIRP, SMCHD1, SNRNP70, SNRPA1, SNRPD2, SNX2, SNX29, SORL1, SOX4, SPARCL1, SPEN, SPN, SPNS2, SPNS3, SPOP, SPP1, SQLE, SRGAP2, SRGN, SRM, SRRM2, SRSF2, SRSF3, SRSF7, SSBP2, SSBP4, STAB1, STAC3, STAG2, STAT1, STK4, SUDS3, SUN2, SUSD3, SYK, TAL1, TAP1, TBC1D12, TCF4, TCF7L2, TCIRG1, TECR, TENT5A, TEX14, TFEC, TGFB1, TIMD4, TIMP1, TIPARP, TIPE3, TKT, TLCD2, TLE3, TLE4, TLR2, TMBIM1, TMEM106A, TMEM107, TMEM14B, TMEM258, TMEM273, TMEM51, TMEM59, TMIGD3, TNF, TNFAIP2, TNFAIP3, TNFRSF1B, TNFSF13B, TNRC18, TNRC6B, TOB1, TPM4, TRIB1, TRIM28, TRIM8, TSC22D3, TSPYL2, TUBB4B, TXN, UBA7, UBE2L6, UBE2S, UPF3A, UPK3A, UQCRH, UQCRQ, USP18, USP3, USP34, USP36, VAMP3, VAMP5, VAMP8, VASP, VAV3, VCAN, VMO1, VMP1, VPS13C, VPS36, VPS39, VSIG4, WAS, WASF2, YPEL3, YPEL5, YY1, ZFHX3, ZFP36L2, ZFYVE16, ZNF236, ZNF703, ZNFX1, ZYX
